Gene lists read by software from the paper's tables and supplementary files (Rummagene). Names were converted to human gene symbols, whatever the organism studied; row order is not kept.

Genes (5): C2 C3 C4A C5 C6
Column: NIHMS1549981-supplement-1549981_SourceDataFig2.xlsx-Fig2d-Category

Paper: PMC7869692
